Paper: PMC6627953
Gene lists read by software from the paper's tables and supplementary files (Rummagene). Names were converted to human gene symbols, whatever the organism studied; row order is not kept.

Column: cancers-11-00788.nxml--Gene
Caption: based on 18S in the threshold cycle (Cq). All the primer sequences are in **Table 1**  Primers for real-time PCRHMGCS1HMGCRMVKPMVKDHCR7XBP1CEBPBCHOP (DDIT3)Noxa (PMAIP1)GRP78 (HSPA5)
Genes (7): CEBPB, DHCR7, HMGCR, HMGCS1, MVK, PMVK, XBP1
